Source: Rummagene, which extracts columns of genes from supplementary tables. Genes are given as human symbols even where the study used another organism, and not in the table's order.

Genes (12): VHL, TSC1, SETD2, TP53, BAP1, MTOR, PIK3C2B, TSC2, PBRM1, KDM5C, RHEB, PTEN
Column: jciinsight-11-209036-s265.xlsx-Supplementary_Table_4-Unnamed_1; jciinsight-11-209036-s265.xlsx-Supplementary_Table_4-Unnamed_3

Genes (2172): ENTR1, SIGMAR1, TOGARAM2, APC, NTNG2, OR1J4, GRM6, FRMD6, RNASEH1, ADAMTS16, SNAPC3, GCNT1, MTMR9, SPMIP6, PCDHGA1, SLC7A2, MSR1, COL15A1, AJM1, TRABD2A, ZNF705D, TMSB10, TCOF1, CXCL14, OR1N2, HABP4, CHAC2, GLRX, FGD3, CLINT1, ABCG8, PNMA2, LOXL2, FTMT, AAK1, FGF1, MSX2, NIN, PCDHGB3, CD8A, GMCL2, HAND1, ORM2, TERT, PPP2CA, DCTN6, EHBP1, HINT1, DEFB135, SLC4A1AP, PDLIM4, DCTN3, FBLL1, HK2, LRPPRC, FCHSD1, PCDHGA11, HRCT1, TIMD4, TEX15, SLC6A3, FGF20, LCNL1, EIPR1, CNGA3, C9orf40, VAV2, NKX2-8, QNG1, SAV1, FDFT1, SFXN1, ENHO, CIMIP2C, ZNF705G, OR2V1, CLEC4F, SSNA1, ZNF638, FAM193B, TMED7-TICAM2, REG1A, ADI1, PCDHAC1, GRIN3A, TLE4, MFSD2B, BARHL1, FAM228A, NRG2, OXER1, GPR75, CAAP1, C5orf52, TPM2, C2orf42, CANX, CLBA1, SOS2, PAX9, PRADC1, PUS10, FCN2, IL36R, RNF122, FANCL, GOLGA2, LIX1, SLC25A37, DNAI1, BLK, GRIA1, MRPL53, HMHB1, ZDHHC21, LONRF1, RELL2, VPS37A, NEUROG1, FBXO38, PRAG1, CEBPZOS, ACO1, FIGLA, PLB1, SNRNP27, PDGFRB, RPL35, PRPF39, PPP1R2B, GOLM1, UHRF2, SLC4A5, CDC25C, PNO1, NAT2, GALT, NUP188, STMN4, RGS3, STC2, LAPTM4A, SLC24A2, LYRM7, UBAP1, IFT74, DNAAF10, SLC66A3, MCPH1, SLC12A7, VCP, SLC5A6, FBP2, CNTLN, TNKS, RNF181, DCTN1, CFAP90, PRKD3, SAP30L, PCDHAC2, KDM3A, HTRA2, OR1L6, MTIF2, TOR1A, GARIN3, DPYSL3, NPAS2, ALLC, SLC25A2, TTC32, H2AC17, SNCB, USP17L1, RAD23B, TEX48, CDK9, ADAMTS13, DAPK1, ERP44, PCDHGA6, ANKRD18A, PTAR1, DTWD2, TOR1B, NSMF, REV1, SOHLH1, YPEL5, SSTR1, MGAT1, TOGARAM1, FBXO41, DIAPH1, RFX3, CNOT8, FBXW5, NDFIP1, GKN1, FBXO16, UXS1, ACSL6, RABEPK, NUDT18, GLRA1, SLC26A2, TPPP, CNOT11, MIGA2, EQTN, RAB10, URM1, DNM1, GLDC, ATP6V1G1, BNIP1, GAPVD1, IK, FANCG, FGL1, TNFRSF10B, GEMIN6, RGPD1, CARD19, MLLT3, TDRD7, NOP16, ZBTB26, CIMIP2B, FAM167A, CDKL4, CD72, NCS1, TESK1, PGGT1B, FAM53C, RAPGEF6, SYNPO, CCDC127, FAHD2A, MRPL19, STK32A, MIPOL1, MSRA, CDC37L1, TMEM150A, PCDHB13, RAPGEF1, GPR151, ZNF79, CDH9, LRRTM2, NR3C1, FAM153A, POLR3D, MSH2, DCAF10, PPP1R3B, CPSF3, GKAP1, FAM13B, PTGES, CHMP5, ELAVL2, INPP4A, SULT1C3, LMX1B, GTF3C5, MAT2B, MED27, TRMT61B, CACNA1B, CAMK2A, OTOF, BMP10, SDC1, SPMIP10, VIT, SLC35D2, EGR3, PLEK, NDUFS6, GOLGA8H, MYCN, CMPK2, RNF144A, RPS7, DCAF12, CCDC112, NOTO, SAPCD2, HS1BP3, ZNF354A, SH3GLB2, PCDHGB6, ATP6V0E1, SPR, CAMLG, GMCL1, CLIC3, CHMP3, GFRA2, SPDYA, GABRA1, LCN10, EIF4E1B, KRCC1, LYG2, FUBP3, IL1R1, UQCRQ, OR13C4, ZBTB43, RPP25L, XKR5, MSMP, CNOT7, LONRF2, PCDHA5, FKBP15, DNAJC5G, TJP1, RNF183, CCDC194, ACYP2, ARF6, RNF38, ZFP2, STRBP, SCARA3, STOM, NPDC1, LARS1, FNDC9, POMT1, ZAP70, WWC1, FOXE1, RDH14, IFNA16, PACS2, CEP120, SANBR, SUSD1, CSGALNACT1, ANGPTL2, PCDHA1, TCF7, RBM27, GBA2, CLTA, CCNJL, AGTPBP1, MARCHF11, XTBD1, DIPK1B, L2HGDH, PIGO, NUTM2F, KCNIP3, IL33R, DNAJC27, MBIP, DUSP11, CAPN13, NRXN1, UBE2QL1, EFCAB9, ABCA1, TTC27, OR2V2, GNPDA1, PPP6C, SPOCK1, RALGPS1, XPA, SPMIP9, RBPMS, VPS54, BARX1, FNDC4, VPS13A, CCDC183, OR13J1, NID2, GLT6D1, CTXN3, PRDM9, ZNF618, MAMDC4, FABP6, PRSS51, FEZ2, ERICH1, MAPK9, WDR35, ECSCR, AUP1, ITPRIPL1, HNRNPK, QPCT, OPN1MW, STON1, SIX3, PUM2, PRRC1, ALK, BNIP3L, TMEM203, IFNA2, PNPLA7, HSPA5, NUGGC, PYGL, UNC5A, ITSN2, PCGF1, DEFA3, H2BC3, FANCM, RNF145, PRXL2C, ARHGEF37, NEFM, KLHL28, NCK2, SLC4A9, PDLIM7, REG1B, MPHOSPH10, ZBTB6, HARS2, GABRA6, PHPT1, QSOX2, TBC1D8, NTSR2, PTPDC1, CTNNA1, TSLIG3A, ALDH1B1, SOX30, SPOUT1, FANCC, LOXL3, RFK, EXOC6B, EGFL7, REEP4, FBXW11, CTNNA2, WHRN, DBN1, FOXD4L5, CGREF1, PPP2R2B, ZFAND5, AKNA, SUCLG1, PCDHA10, KIF4B, ST6GALNAC4, SPAG11A, NCAPH, MRNIP, IFNA5, RIC1, PLPP6, FAM161A, HADHB, PCDHB8, OR1B1, KHK, CDC23, ADAM19, H4C11, TTC1, PKN3, YIPF5, CDHR2, SEC61B, GNAQ, PLD4, VSIG10L2, TP53I3, USP17L2, OR13C2, PABIR1, ARHGAP11B, REG3G, ARAP3, BICD2, TNFSF8, PRR16, OR2Y1, TGOLN2, KRTCAP3, HNRNPH1, VAMP8, NUP214, TRIM52, PCDHA4, DEFB4A, PDGFRL, SMYD1, MATR3, SLC28A3, NKX2-5, ACP1, IFNA10, SMAD5, CTSB, SPATA31D1, DNMT3A, UNC50, C5orf15, CLIP4, ASPG, KLHL9, DELE1, SH3TC2, MAP4K3, PRR30, ASB6, SIT1, RPL12, ST6GAL2, H4C13, DRC1, RACK1, PCDHA11, KDM3B, HRH2, POLE4, ADAMTSL1, SPATA31A6, ASPN, DOCK8, CDH10, IRX1, WDR54, NRARP, SMIM10L2A, NTRK2, STXBP1, SLC5A7, TSLIG2, NMS, C8orf58, FAHD2B, TJP2, SPIN1, MGAT2, UCN, SH3YL1, CRACDL, MORN2, OGN, CREG2, MAPRE3, ADRA2B, BRD10, NUTM2G, GALNT12, PRSS55, SPACA9, ZNF474, CDKL3, DNAJA1, NMUR2, RFESD, DDX41, PDCL, DNLZ, LSM11, NBAS, CCNI2, HSD17B4, MYO10, DGUOK, COA5, CDCA2, SRD5A1, TOMM5, BRD3, ANKRD23, SERTAD2, B3GNT2, LCP2, OR2K2, GLE1, DEFB104A, NOXA1, CCDC25, PCDHGC3, C9orf72, SPTAN1, C5orf47, GABRB2, NBDY, RLN2, PLPP7, TAF1L, NSUN2, TTC6, MIA2, PTCD3, SPDL1, TDRP, HAAO, ZNG1A, DMRT1, NFIL3, REEP2, ZNF300, GRHPR, ATP10B, PCDHB9, ALKAL2, SEC24A, PRR7, H2AC1, LEPROTL1, GPSM1, LCN1, TPRN, PGM5, CCDC85A, DNAAF2, SLC8A1, UBAP2, NEFL, NRG1, TXNDC8, SPRED2, CLN8, THG1L, HNRNPA0, KCNK3, ASTN2, HDHD3, ETF1, SLC27A4, STING1, TMEM17, KLF11, OR4F21, TLN1, USP39, SLC18A1, NOTCH1, SLC36A2, DUSP1, NIPAL4, TRIM32, AHRR, KIF12, ANAPC2, PCDHB15, FASTKD3, VRK2, SEPTIN8, MEIS1, RPL10L, ACER2, TEK, TBC1D9B, MED10, WBP1, CDKL1, MBOAT4, KIAA1191, MRPL41, EFR3B, ZNF483, SURF2, SLC34A3, ZNF169, ANKRD39, XPO1, ADAMDEC1, MAMDC2, PCDHGB2, HSD17B3, CDH12, SLC46A2, DPYSL5, ATG12, PEBP4, SFXN5, DMRTC1B, DNAJC18, DEFB134, LCN8, TTC39B, CENPA, MSH6, IFNA4, KCNIP1, PCDHB6, DMRT3, SOCS5, ZNF354C, ANKRD33B, TRPM6, NR6A1, GFI1B, POLE3, ECRG4, SIL1, GRXCR2, TMX1, SH3RF2, LCN15, PHYKPL, SDHA, SPINK7, FAM219A, DMRT2, TYRP1, IRGM, EFEMP1, MRPS5, SRA1, PPARGC1B, RAB11FIP5, SLC31A1, FNBP1, OR1L4, RTRAF, MAK16, LRR1, USP17L8, UAP1L1, RLN1, PBX3, DEFB105A, NUDCD2, HMCN2, RABL6, H2BC1, IFNA14, SLC2A6, ROPN1L, GNE, PPP2CB, GRAMD2B, DNAH6, MAN1B1, PCDHB7, GRIN1, TGFBR1, PTTG1, CACFD1, DLGAP2, IL3, SELENOI, SWI5, HAVCR2, FCN1, PIERCE1, QRFP, DHX57, SPATA31E1, STON1-GTF2A1L, CEBPZ, ADGRF3, UBXN2A, BAAT, PNPT1, PSD2, DOLPP1, TLX3, CDC26, RETREG1, OTX1, PWWP2A, SULT1C2, RGPD2, AFAP1L1, HR, SLC25A48, GCFC2, UCK1, SLC9A2, FOXD4L3, FAM170A, MTHFD2, PCDHGA3, RBM18, C9orf57, ZNF658, SEMA4D, AFTPH, BTNL3, AGBL5, CYP26B1, BBLN, CIAO1, B4GALT1, PCDHB5, SPINK4, RC3H2, PCDHA7, CCDC187, CAPG, ANKRD20A1, ZNF782, CYP1B1, INO80B, CHMP7, FAT2, N4BP3, IFNA1, CAPN14, ANKRD18B, PRR23D1, TNFRSF10C, SCARA5, PHAX, KIF13B, GEN1, RIOK2, MAT2A, STPG3, WRN, EIF2AK3, RNF208, KIF27, DEFB1, LMNB1, OR13F1, NANS, C9orf152, DEFB106B, ATL1, GPR107, ELP3, KCMF1, ZNG1F, ZNF622, HK3, PALM2AKAP2, KLHL3, BTBD6, PSME4, EPHX2, RPS6, NPM1, GPAT2, MEGF10, FOSL2, PCDHGA7, OR13C9, FBXO33, GNRH1, ENDOG, NCBP1, STKLD1, RNF224, MED7, CDC42EP3, RBKS, ADCY2, KLHDC2, LCLAT1, SPAG8, EGR4, ZNF367, CMBL, FSCB, SRBD1, ZNF512, NDOR1, AUH, VAX2, SLC36A1, MARCHF3, C9orf50, XPO7, ZNF462, WNK2, KCTD16, ATRAID, DTNB, PCDHA3, RCL1, MDH1, KBTBD11, LRSAM1, TSTD2, DQX1, CCDC107, DMAC2L, NAT8, RANBP6, PCDHB1, PMPCA, RBM22, SCGN, KCTD9, EIF5B, RABGAP1, CCL27, NDUFB6, LMAN2, IFNA13, BASP1, THADA, RPL36AL, TRAPPC12, SGCZ, CCDC192, BOD1, OLFML2A, COQ4, CCT5, OTULINL, LHX3, PPP3R2, CNOT6, TRIM35, FAXDC2, MVB12B, PSD3, NOL6, SEC23A, MFHAS1, DEFA6, RUSC2, NDUFA2, CARNMT1, FAM120AOS, LRRC26, JAK2, CD207, CRAT, IFNK, SNX17, DOK3, KIF3C, IRX2, NHP2, CHSY3, FAM86B1, TIA1, NIPSNAP3A, ZNF395, ZBTB42, PRSS16, TEDC1, PLGRKT, DMTN, C2orf15, SLC2A8, WNT8A, CCDC121, RAD50, ALAD, PRRX2, SARAF, PCYOX1, GNA14, PAXX, SLC6A19, SMC2, ATP6V1B2, FBXL7, KCNV2, NME5, ZFP36L2, C5orf58, SPRY4, DDX31, SEMA4F, CDX1, GCC2, SARDH, DLC1, CERCAM, FOXB2, LRRC19, CYSTM1, CCDC69, FAM110C, SF3B6, EGR1, FBXO11, AHNAK2, BIN3, ATOX1, IFNE, SNTG2, UBE2R2, COL27A1, SKP1, SCAI, ENTPD2, CEP68, CENPO, S1PR3, SLC12A2, TENM2, ADAM17, CBY3, FAM78A, REG3A, CSAG2, PTBP3, SUSD3, PCDHB12, C1GALT1C1L, APBB3, HINT2, PRDM6, CCDC180, ATP6V1C2, SH3PXD2B, PPP1CB, PAIP2B, CAMKMT, OSR1, ASAP2, MACROH2A1, OR13C3, GLIPR2, DEFA5, TLX2, MTAP, YTHDC2, PCDHGC5, SLC3A1, ALDH7A1, ARL14EPL, DAP, OBP2A, CAMK4, ZNF184, CYSRT1, HTR4, FNIP1, MFAP3, DCANP1, KIAA1958, ATOH8, ABHD12B, RTKN, FBXO10, SNX30, RORB, ADAM7, OLFM1, VLDLR, SLC25A21, C2orf81, MSGN1, SH2D4A, ZDHHC11B, SIVA1, RAB1A, CCNG1, EML4, PKD2L2, MAP4K4, XDH, LOX, EIF2AK2, CSF1R, DPH7, SOS1, PAPPA, SLC35A4, STRN, PCDHGA5, CNRIP1, ATP6V1B1, UBXN8, TMEM250, CD8B, NSD1, TMEM8B, GLIS3, CEP78, GREB1, ASB3, PIP5K1B, PIGF, INSL4, MYH8, HEATR5B, DUSP2, LINGO2, IL9, SPINK6, STPG4, DDX1, ELL2, TRUB2, TMEM127, ZNF484, RRAGA, PCDHGA9, DND1, TEX22, DMXL1, ZDHHC2, ZNF354B, PCSK1, REL, CORO2A, TEX10, INPP5E, AGPAT2, SLC6A18, SCGB3A2, UBE2B, CEP170B, LIPT1, NOL10, FAM163B, KCNN2, PCM1, TBC1D13, FUT7, AK8, PIWIL2, TXN, ANKRD53, NXNL2, WDR31, ZNF879, MRPL30, ABHD1, FBXW2, SUPT7L, REEP1, XKR6, SMC6, GATA4, CAMSAP1, AGPAT5, ZNF513, TMCO6, FAM178B, ANKH, MYOZ3, STC1, CPEB4, TPO, PAX5, KANK1, HPCAL1, VCPKMT, RXRA, SHROOM1, ERAP2, SKIC3, BRMS1L, ATL2, ANKHD1-EIF4EBP3, ELP1, SLC25A25, PDE6A, MED22, COLEC11, TRMT10B, SMU1, EMILIN1, NPM2, CFAP95, PINX1, SLC17A4, RTN4, SNRPG, TSPAN17, NDUFAF7, FOXI1, ICE1, SLC35G5, STAMBP, RASGEF1C, GARNL3, DEFA4, SLC30A6, CCL19, HNRNPLL, AFF3, CRIPT, TRIP13, MUSK, KCNK12, DORIP1, C8G, FOXA1, PCBD2, HARS1, OR13C8, C9orf153, PCARE, NT5C1B, ADAM28, ARSK, SLC9A3, OR1L8, SPINK13, SAXO1, CLEC14A, PFDN1, CRIP2, TRIB2, FHL2, PROP1, PLGLB2, PREB, MYT1L, MRPS2, GABRP, FAM228B, CIMIP2A, PUM3, CD74, IL13, ASXL2, MRPS9, RMI1, SRSF7, MRPL36, NR4A3, AKT1, ZMAT2, IFNB1, TTF1, CEL, NKX2-1, GNG2, POU3F3, TEKT4, ALG2, VSNL1, BCL11A, CIMIP6, IL11RA, FEM1C, ARHGEF39, INTS10, TRIM43, TMEM179, MEGF9, ST3GAL5, LHX2, TMED7, PDIA6, POLR1E, BOLA3, PXDN, E2F6, SPATA31H1, ANKS6, CARD9, PHF19, PRKCE, CNTRL, MTUS1, CAD, EPAS1, ARSI, YIPF4, SPATA31A1, TNFRSF10A, TRPC7, FBXO48, SMC5, ISOC1, GOLGA8R, ZDHHC12, SULT1C4, IFNW1, H4C12, SEMA5A, IL18RAP, CSNK1A1, RNF149, ZMYND19, OR1J1, SLC34A1, SMYD5, SYK, PFN3, LCN9, ASS1, CNTNAP3, MRPL33, ERMP1, PKDCC, SLC39A14, BAG1, TGFBRAP1, CLK4, IL17B, IFNA6, CHST10, ZNF2, NKD2, CXXC5, SETX, DENND4C, ADAMTS19, SPTLC1, NT5C1B-RDH14, PCDHB2, PPP4R3B, TMEM247, GAS1, FAM236D, PPP3CC, GRK6, SURF4, CRIM1, ZNF346, ZNF454, PLPPR1, ENTPD8, EMX1, IZUMO3, EVA1A, CCT4, ARHGEF10, LPAR1, HAVCR1, OR1K1, BRF1, PCDHGB4, SECISBP2, ZBED8, PBK, TMC1, IL18R1, PCBP1, GPR45, SPINK14, TSPYL6, ZFP62, GALNT14, IL4, SOWAHA, NUDT14, CPLX2, CREBRF, DUSP26, ADGRD2, FOXD4L6, GTF2A1L, ODC1, CDCA4, USP20, SEMA6A, ROR2, RAB24, NREP, ASAH1, MSANTD3, TSSK1B, NRBP1, POFUT3, TBC1D2, HSPA9, IGFBPL1, ECPAS, CHRNA2, PSIP1, FPGS, LPCAT1, FRMPD1, IAH1, WDCP, CTSL, RASEF, KIDINS220, CLHC1, EXOSC3, C1D, SNX2, PCDHB4, CDC14B, LYG1, PREPL, PPM1B, ANKRD36, FHIP2B, APLF, PLAC8L1, ABHD17B, ERCC6L2, KIF26A, CD8B2, DDX46, RAB14, CIZ1, SLC30A3, PCDHGA12, PDCD1LG2, RARS1, MOGS, PCDHB10, TDRD15, RANBP17, COMMD1, DCDC2C, PCDHGB1, SLC6A7, NFU1, FER1L5, PCDHB14, FBP1, PAEP, GABRG2, LTC4S, TNC, HSPA4, P4HA2, ARID3C, FOXI3, SPATA31A3, IDNK, WDR5, COX5B, OR1N1, SH2D3C, ATPSCKMT, BABAM2, C9orf43, RIGI, GPR132, SHC3, GALM, GFRA3, TMEM215, SLC22A4, SRP19, MYMK, OR1J2, CSNK1G3, GTF2E2, GPN1, C5orf24, MPDZ, RHOQ, GCKR, DOK2, OTULIN, PTCH1, RALGAPA1, MTRR, PPP3R1, GGCX, NAIF1, ZNF391, EBF2, UBLCP1, ASTL, OR5C1, STARD4, PURA, PTGS1, FOXD4L4, SHB, NFX1, FSTL4, PTRH1, DCTN4, OR13C5, CATSPER3, PCDHGA10, IL33, SCGB3A1, RHOBTB2, GPRIN1, EIF2B4, PHF2, SHOC1, TRIM7, PLIN2, MOB1A, TIGD6, PPM1G, TOPORS, CREB3, ST6GALNAC6, BRD9, ATAD2B, LAMC3, LCN2, LTBP1, KLF9, RP1L1, GOLGA1, MAL, GM2A, MAP4K5, BRD8, CDKN2A, NELFB, PRDM12, KYAT1, UNC13B, TXNDC15, TIMCC, EXTL3, TMEM18, MYH4, PROB1, PCDHA8, C8orf48, INF2, TMEM268, TNFRSF10D, FSD1L, ACTR2, G3BP1, ADRB2, ANTXR1, IARS1, ABO, OR1L1, TMEM178A, TRIM14, RPL7A, DNAJC25-GNG10, ESCO2, NLRC4, FAM114A2, PRELID1, ENTPD4, SRD5A2, SPATA9, RALGDS, CTSV, NUDT2, GRPEL2, RPS14, AQP3, BIRC6, F12, GPR75-ASB3, PCDH12, AK1, TMEM38B, PRRC2B, CRB2, WDR38, MAML1, THOC3, NKX2-6, FAM81B, ZNF514, TAS2R1, SMIM3, CDH6, FLT4, GDF9, SLC1A4, TUT7, LMAN2L, SET, PNOC, RPL26L1, TOR4A, HMMR, CEP72, DOK1, NEURL1B, ADAMTSL2, DAB2IP, EEIG1, TGFBI, DPP7, PCDHA13, TRIM41, NFIB, TLE1, PHYHD1, PFN4, C2orf78, DEFB4B, REEP5, TMEM121, C2orf68, ITGB1BP1, FAM86B2, BTNL8, MBOAT2, NINJ1, C5orf46, NEIL2, MCTP1, GTF3C4, HADHA, BSPRY, MLANA, PRUNE2, UIMC1, COL5A1, NR5A1, DMAC1, UBE2D2, CFAP157, ETAA1, POU4F3, TPRKB, SLC1A1, PCDHGA8, EPB41L4A, VAMP5, SLC25A51, SPATA31D4, SEC16A, SNRNP200, FBN2, YWHAQ, SPARC, RPIA, SULT6B1, DUSP4, SGCD, SPATA31G1, USP34, MXD3, CLU, MEMO1, ASPRV1, DYNC2LI1, GNLY, PCDHGA2, ALMS1, TCF23, SOX11, COL23A1, SNAPC4, LNPEP, TNIP1, DRD1, SLC22A5, VDAC1, SVEP1, SPATA31F1, ANP32B, CCT7, DIRAS2, ADRA1A, CDH18, MTA3, EXOC3, NKX3-1, WDPCP, TSC1, CLTB, PRKACG, DNAJB5, CTNND2, STK10, IFNA8, MELK, PCSK5, TEX261, CYRIA, FBXO25, ID2, FXN, SEMA4C, PIP5KL1, RMND5B, CNNM3, ECM2, FZD3, SLC31A2, OR1Q1, IL1R2, DEFB106A, DPYSL2, NIBAN2, ANKHD1, TMOD1, CIMIP5, SLC9A4, APOB, SNX24, TNFAIP8, RGS14, FABP1, UGP2, SPATA24, CTNNAL1, HMBOX1, ZNF883, PPIC, SNCAIP, ZFP37, LURAP1L, VWA3B, LCN6, KCNU1, IL12B, RNF103, PCDHA2, SLIT3, BTNL9, MDGA2, ABCA2, IMMT, EIF4EBP3, EXD3, PTGES2, SLU7, ARL10, SPINK9, BHLHE40, MINAR2, MGAT4B, CCIN, KDM4C, RHOB, OMD, HEMGN, HMGXB3, PRSS3, ANXA1, RMND5A, NPR2, NACC2, CSMD1, PCDHGA4, NTMT1, LBX2, PPP2R2A, TACR1, ARID5A, ACTL7A, IER5L, DCP2, SIMC1, ANXA4, ENG, DPY30, SLC36A3, SMARCA2, ZNG1E, TTC31, IFNA17, FRMD3, DEMA1, ACTR1B, EBF1, GFPT1, AQP7, PDCD6, LCN12, MYORG, ARRDC1, PCDHA9, GEMIN2, ARHGAP25, CEMIP2, KIAA0825, INTS9, TAF7, SQSTM1, C5, MSANTD3-TMEFF1, DPM2, CLPTM1L, SPATA31D3, PROM2, DBH, GFPT2, FAM221B, PTPRD, GPATCH11, EPB41L4B, FGF17, BMP1, CLDN23, RNF44, HSDL2, GSR, ARPC5L, USP17L7, LECT2, AK3, ITK, SOX7, SFTPB, ZNF510, IFNA7, IPPK, MPV17, TMEM245, PRPF4, CCDC88A, FAF2, LPL, AFF4, TRMT9B, PCDH1, FKBP1B, CCDC142, DNAJC25, GKN2, DENND1A, CYFIP2, ZNF608, FGFR4, PANK3, FREM1, CCDC171, PSAT1, FKTN, SMIM18, ZDHHC11, TMED9, RMDN2, DYSF, ALDH1A1, LGALSL, NAT1, CAST, PTGR1, CDC42SE2, LRRTM1, LEAP2, ALDOB, KIF24, RGP1, MRPL22, ADRA1B, TMEM141, SPAG11B, TMEM252, DEFB136, LHCGR, R3HCC1, TET3, EHMT1, FSHR, LBHD2, GPX3, TIFAB, MYOT, AMBP, GBGT1, MARCHF6, EXOSC2, SLC71A2, OSTF1, TPD52L3, TEX52, FOCAD, CYS1, ABITRAM, SMIM23, CNTNAP3B, UGCG, ZBTB5, IL5, TRIM9, KCNF1, PITX1, STX17, SLF1, DYNC2I2, PDLIM2, APBA1, LVRN, NDST1, KCNG3, SPTBN1, POM121L2, C1QTNF2, PCDHGB7, PTK2B, TRPM3, NEK6, CT45A3, PCDHB11, TRIM54, KCNT1, MYH2, CNNM4, PELI1, EML6, NSG2, ELMOD3, APTX, C9orf85, TTC7A, TMEM182, DNAH5, INSL6, CFAP36, ARHGEF33, NEMF, RSAD2, ERLEC1, STARD7, GRHL1, UBQLN1, PPP1R21, ARHGAP26, SLC27A6, PURG, RPS27A, WDR55, ANKRD36C, LDAH, C5orf63, OR13D1, PTPA, TUSC3, SPINK5, ADD2, RHOBTB3, TRIM43B, GPR150, PLEKHH2, THNSL2, TCF7L1, OST4, PAPOLG, PCDHA6, TSGA10, NIPSNAP3B, CD274, LGI3, IFT172, NEURL3, MIS18BP1, POLE2, M1AP, IGIP, GDF7, INIP, PCDHGC4, SURF6, CRIP1, UBAC1, RNF20, COMMD10, SLC35F6, IRX4, PGAP4, CNTNAP3C, EPCAM, B4GALT7, PRELID2, LPIN1, FOXN2, ATOSB, TMEM131, ROCK2, RNF14, NDUFA8, PSMB7, SPATA31A5, PROKR1, RUFY1, FAM120A, PTPN3, TTLL11, OR1L3, TMEM210, GSN, SLC23A1, HACD4, TRAPPC6B, RPS29, SPATA31F3, MYOM2, CKS2, MCC, PAIP2, POLR1A, CER1, ADCY3, CCL21, ZER1, DMRTA1, LARP1, LHX6, TXNDC9, OBP2B, LZTS1, GNG10, LRATD1, JADE2, SAR1B, DOCK5, RECK, FRRS1L, CDO1, LRFN5, GADD45G, MRPL35, SLC44A1, RASGRP3, CDK5RAP2, HIF1A, MORN5, KCNMB1, MCEE, GABBR2, SH3GL2, BRD3OS, TAL2, MRRF, TZMP1, MTA1, HNRNPAB, MGAT4A, SPINK1, MICU3, PLAA, WDR43, SPATA6L, GALNT10, TICAM2, HDAC3, ZCCHC10, ADSS1, IRF1, INSYN2B, GDA, AOPEP, DIO3, ANGPT2, KANSL3, OR2S2, TTI2, LRRC8A, GAREM2, HBEGF, DOLK, THUMPD2, STOML2, ADAMTS2, C9orf78, NOL8, SPATA31A7, FIBCD1, BNC2, ZNF189, PHF24, MXD1, PTRHD1, RFX8, TLR4, C8orf74, MITD1, KLHDC1, KIF3A, ZBTB34, REXO4, MOB3B, PEX13, AP3S1, PHYHIP, CCAR2, SPAST, SIX2, TENT4A, AIF1L, ODF2, SFTPC, NAA35, SRFBP1, PSMD5, TTC16, SLC67A2, TNFSF15, TMEFF1, ERI1, CSF2, USP17L4, INSM2, KIF20A, TRIO, CAVIN4, MRPL50, JAG2, PCYOX1L, HAUS6, RNF103-CHMP3, RRM2, TAF1B, WASHC1, ZCCHC7, TGFA, IFNA21, CENPP, MAPKAP1, CDK20, TRIM36, PCDHA12, RNF130, PCDHB16, PCDHB3, PDCL3, SORBS3, ISCA1, KCNS3, XAGE1B, UNC5D, COX7A2L, TRAF2, FOXD4, EDF1, ACTG2, CIB4, CD14, ERAP1, TRAF1, GEMIN5, PTGDS, SURF1, HIGD2A, TMEM214, ABLIM3, PNN, NMRK1, NAGK, DOCK2, RETSAT, MATN3, ACTL7B, TOR2A, CDKN2B, ENTREP1, TUBB4B, UBTD2, CFAP77, MZB1, POMC, EHD3, RAD51AP2, CA9, ZNF705B, CYLC2, ABCG5, MTMR7, TRMO, TUSC1, KLF4, SH2D6, CNTFR, ABL1, PCDHGB5, GTF3C2, BRINP1, MCFD2, C14orf180, RPL31, TCERG1, INVS, MYH1, FKBP3, GPR21, ANXA6, FGF18, PPP1R26, LBH, CALM2, ERGIC1, JAKMIP2
Column: jciinsight-11-209036-s265.xlsx-Supplementary_Table_5-Supplementary_Table_5_Gene-level_copy-number_analyses

Genes (9): IRF1, PSAT1, TSC1, MGAT2, CDKN2A, CDKN2B, CSMD1, MTAP, HIF1A
Column: jciinsight-11-209036-s265.xlsx-Supplementary_Table_6-Unnamed_2

Genes (9): HIF1A, MTAP, PSAT1, TSC1, CSMD1, MGAT2, SPOCK1, CDKN2B, IRF1
Column: jciinsight-11-209036-s265.xlsx-Supplementary_Table_6-Unnamed_4

Genes (335): IFIT3, TSPAN8, CBLN4, MAFK, ASIP, CLN6, CFAP47, PCDH15, SMC4, NTNG1, CYYR1, CLCC1, OAS3, KCNE3, CPNE4, RGPD5, APOC3, TFPI2, CALB1, SCGB3A2, SNW1, PCBP1, LEPROT, DPPA4, GPX8, TNFRSF10C, CYP24A1, TM4SF18, ERLEC1, PA2G4, IFT70A, MACROD2, SLC34A3, RPL5, CEBPA, RGL2, ANGPTL2, SLC5A3, SLC26A3, AHR, ZNF664, SMARCC2, VKORC1, AKR1C4, TUBA1B, EID1, VAMP2, RNF128, VSIR, MAFG, NRXN1, CHMP3, AGR2, PIK3C2G, WIPF1, ZPLD1, OS9, UBA5, H2AC17, SP2, DNER, DNMT3B, IRF1, HILPDA, B3GNT5, ADARB2, HSD17B13, UPP2, GRHL2, GPC3, CBLC, GK, ARPC4, SYS1, HPSE2, RPL15, CNTNAP2, H1-10, IYD, FADS1, DNAH3, RBM12, GRID2, LRP1B, PPP2CA, IFITM3, CCL5, FRMD5, FABP1, CNTN5, PRDM1, KDELR2, CHST9, GLIS2, PPP1R1C, CHML, GSTM1, HEXA, TIMP3, ASIC2, KCND2, PLEKHS1, PCDH11Y, CYBB, TFAP2A, STX16, AP1M2, HNRNPUL2, TMBIM1, GIPC3, SRSF2, MYO3B, GPC5, LIX1L, TP53INP1, CD27, PSAT1, ZNF853, NNMT, KRT5, TMED7, EPHA6, FNIP1, ASTN1, CALCR, ACTA2, NUP62, DPP10, COL22A1, ZBED1, RBM14, SLC35A4, TFPI, HLA-DMA, IER3IP1, CDH12, GABRB2, CDKN2A, BAG5, FRAT2, CSMD1, IFIT1, OR2AT4, CXCL2, IRF2BP2, PARP4, RORA, WTAP, FOXL1, TARDBP, RPL26, BLOC1S6, TKTL1, STEAP4, CALCRL, ZFP91, GIT1, CA9, SMIM10L2A, BMPR1B, PEBP4, ZNF12, CD84, MMP26, CADM2, RRM2, H3C2, ZNF655, REPIN1, SERF2, LURAP1L, CDH4, TEX261, MFSD12, NKTR, LSAMP, ATMIN, SLC35E1, CDH18, MALT1, CTNND2, MATCAP1, DLK2, NGFR, AKR1B10, DPYS, PCDHGC3, C9, TRIM22, FBXL16, UFC1, TMPRSS2, CCT4, CORO2B, NFYA, OAS2, FCGR3A, OAZ1, PLXNA4, PTP4A2, CHGB, MARVELD1, FSTL1, CDKN1C, ADCY10, CD200, CCBE1, ARL6IP1, POU3F3, MCFD2, LYPD4, FAM53B, SLA, TRIM39, TLNRD1, NELL1, TENM3, CLUL1, PPP1R14D, APOH, DSCAM, CTSD, RPL35A, MBD3, TMEM266, GALNT17, C1QL1, SPINK1, CTNNA2, FAM135B, CHODL, ABCC2, RAB25, LMO3, ITGA5, ERBB4, TMEM205, TENM2, DIO1, ARHGEF25, KIRREL3, CYP4F2, TAP1, TMEM109, ANGPT2, SNAP91, OBSL1, DUSP1, MME, ST3GAL6, MED6, VWA1, KCTD16, MOCOS, IFIT2, PPP1R15B, HNRNPA1, H3C8, GNG4, PELO, CRTAC1, AK5, MYO18B, SEPTIN1, PLEKHO2, SLC22A8, LRRTM4, SLC15A1, UBE2T, TMEM170A, MS4A7, DACH2, FKBP4, BRINP3, IDI1, KHDRBS2, COL26A1, TAP2, H1-4, DPP6, TUSC1, EIF2A, FKBP1A, MFSD2A, IGDCC4, ZNF146, GSG1, ERAP2, TMC1, ARF3, GPD1, PTPRT, TIMP1, AGBL1, LDLRAD2, ABCC6, OGFRL1, SHOC1, GFAP, AP1G2, MIF, AK2, ZIK1, PI4K2B, KRT86, EEF1AKMT3, CHMP1B, DEPP1, DDIT4L, VWC2, CPEB1, IDO1, RAB1B, FMN2, GSTK1, GPER1, GPR4, SLC22A7, EVI2B, VAT1L, RBFOX1, DLGAP1, SPOCK1, ABCA13, CRYBB3, AGPAT1, PCDH9, EPS8L2, SLC35F3, PLCB4, GAS2, CHURC1, S100A11, OR11H2, MUC19
Column: jciinsight-11-209036-s265.xlsx-Supplementary_Table_8-Supplementary_Table_8_Differentially_expressed_genes_between_Control-NMccRCC_and_Primary-site_SRM-MccRCC

Genes (334): GPR4, APOH, CADM2, CCT4, DNER, ARF3, H3C8, GPD1, ERBB4, TUBA1B, CA9, DDIT4L, IRF2BP2, PCDH11Y, CTSD, LDLRAD2, SLC35F3, LIX1L, VWC2, HLA-DMA, ASIP, BAG5, RBFOX1, NUP62, PPP1R14D, FADS1, ERAP2, SMARCC2, CALCRL, ARPC4, CSMD1, COL26A1, NTNG1, SEPTIN1, UPP2, VKORC1, H2AC17, TFAP2A, MOCOS, MARVELD1, DPP6, TENM2, MAFG, CTNND2, MBD3, IRF1, GRHL2, FMN2, PLEKHS1, ABCC2, PPP1R15B, ZNF12, HPSE2, SLC35A4, HNRNPA1, CBLN4, ERLEC1, OBSL1, SNW1, FKBP4, CLN6, EVI2B, PPP1R1C, SLC22A7, KDELR2, DNAH3, AKR1C4, DPP10, FCGR3A, PCDH15, SP2, TMEM266, SHOC1, VAMP2, PI4K2B, MYO18B, ZNF146, KRT5, RGPD5, PIK3C2G, TARDBP, ST3GAL6, CHST9, DPPA4, OR11H2, TMC1, TLNRD1, GSG1, TM4SF18, LRRTM4, PA2G4, TMBIM1, OAS2, LYPD4, CHURC1, TMEM205, MFSD12, IFT70A, LURAP1L, CFAP47, SYS1, GRID2, SPOCK1, KHDRBS2, RPL35A, RORA, EPS8L2, MAFK, PTP4A2, GSTM1, LEPROT, SMC4, CDH18, DSCAM, H1-10, PELO, OGFRL1, FKBP1A, PPP2CA, TEX261, POU3F3, IER3IP1, CDKN1C, MATCAP1, CRYBB3, ITGA5, OS9, FSTL1, SLC5A3, TIMP3, LMO3, AGBL1, ANGPT2, RAB25, CCBE1, FBXL16, AK2, IFIT1, FAM53B, SCGB3A2, DIO1, CLUL1, CHGB, ADCY10, C9, SMIM10L2A, APOC3, WIPF1, ANGPTL2, PARP4, IFIT3, MS4A7, AGR2, FRAT2, EEF1AKMT3, OAZ1, CTNNA2, H1-4, CYBB, STEAP4, PCBP1, NRXN1, AGPAT1, MUC19, IDI1, GNG4, SLC34A3, NKTR, B3GNT5, NELL1, WTAP, GK, CDH4, MMP26, UBE2T, CNTN5, HEXA, TMED7, TRIM39, GPX8, KCNE3, NNMT, AHR, ABCC6, ASTN1, RNF128, GABRB2, HNRNPUL2, CNTNAP2, TP53INP1, AKR1B10, IFITM3, SLC15A1, KCTD16, ZIK1, CLCC1, IYD, CHMP1B, EPHA6, FABP1, AP1M2, RAB1B, ARHGEF25, AP1G2, EIF2A, AK5, ARL6IP1, IGDCC4, C1QL1, TKTL1, RPL15, ADARB2, TNFRSF10C, FNIP1, GIT1, PEBP4, OR2AT4, TAP2, ZNF853, LSAMP, DEPP1, CEBPA, S100A11, CYP24A1, PCDH9, SLC35E1, CBLC, NGFR, ATMIN, TUSC1, SLC26A3, PLCB4, CPNE4, RRM2, RPL26, LRP1B, SNAP91, MALT1, BRINP3, BMPR1B, STX16, CPEB1, PRDM1, PTPRT, MACROD2, DLGAP1, ZBED1, DUSP1, DNMT3B, ZPLD1, MFSD2A, KRT86, CCL5, DACH2, KIRREL3, CYYR1, TRIM22, CORO2B, GFAP, OAS3, SERF2, CHML, PCDHGC3, GSTK1, REPIN1, SRSF2, SPINK1, HSD17B13, ASIC2, EID1, COL22A1, ZFP91, TSPAN8, MYO3B, VAT1L, PSAT1, RBM12, H2BC6, TAP1, VSIR, SLC22A8, ABCA13, GALNT17, GPER1, CHMP3, ZNF655, CD84, CALCR, GLIS2, PLEKHO2, SLA, GPC3, FRMD5, CDKN2A, KCND2, BLOC1S6, GAS2, NFYA, RBM14, GPC5, TFPI, TMEM170A, FAM135B, PLXNA4, UFC1, CRTAC1, ACTA2, DLK2, TENM3, MME, CALB1, MIF, MCFD2, GIPC3, RGL2, UBA5, TMEM109, ZNF664, CD27, IFIT2, VWA1, HILPDA, FOXL1, IDO1, TIMP1, DPYS, RPL5, CDH12, CD200, CXCL2, TFPI2, CYP4F2, TMPRSS2, CHODL
Column: jciinsight-11-209036-s265.xlsx-Supplementary_Table_8-Unnamed_1

Paper: PMC13596717 (part 1 of 3)
